Paper: PMC6863809 (part 2 of 2)
Source: Rummagene, which extracts columns of genes from supplementary tables. Genes are given as human symbols even where the study used another organism, and not in the table's order.

Column: Table_4.xlsx-Venn-Unnamed_10
Genes (61): DYNLT3, H1-6, COBL, CFAP161, RGS1, KPNA7, WIF1, DPP10, MT2A, HHIP, OGN, CSRNP3, TRDN, HENMT1, FST, OSR2, PRSS12, GK5, ASPM, NRCAM, CA9, PPP2R2B, FOXR1, EYA1, NMNAT3, TTLL7, C6orf52, GPC3, BEX3, RIMBP2, NIN, ADAD1, ATP6V0A4, CCDC3, ABCB4, GDF9, NT5C, TMEM236, LLGL2, C1GALT1, SLC44A5, HSPB8, SHISA2, SFRP4, TPH1, CCL24, BHLHE40, ELAVL2, PLVAP, STK31, ITIH2, GLT8D2, ENPP5, RFLNB, PLCB4, RNF17, SELENBP1, LCT, RASL11B, TMEM97, NUDT2

Column: Table_1.xlsx-Upregulated-Unnamed_1
Caption: lists obtained for each contrast were used for downstream analyses and are provided in **Supplemental Table 1**  List of differentially expressed genes (DEGs) found in the contrast “days 20+30 control over days 5+10 control.” All genes listed passed the criteria of P < 0.01 and FDR < 0.1 (False Discovery Rate, adjusted P-value)  Click here for additional data file
Genes (1502): FAM149A, HP1BP3, ZKSCAN5, ARHGAP26, PIK3R4, ST6GALNAC3, ALS2, ATXN10, SERINC5, HIPK1, RNF111, SLC22A5, EPHB6, RAB3GAP1, FAM120A, WRNIP1, DDO, PDS5A, RCAN2, ODAD1, PIP5K1B, DIP2B, ALG11, KRABD2, KLHDC10, PARD3B, AMD1, SPECC1L, DEPDC7, SMIM3, CPVL, BLTP3A, DEUP1, KCTD19, WDR72, SNAPC3, NDC1, TANGO2, MAP4K3, PTPRM, KIT, ST6GAL1, KIF13A, PPP1R9A, TMEM123, OLFM3, ADHFE1, KDM6A, NEFM, JMY, BRD7, NUP153, JPH1, TJP1, HUWE1, SAXO2, PDPK1, GDAP1, PRKAB1, AKAP6, C1orf198, CSE1L, EIF2B2, ZC3H12B, MLX, TM7SF3, NAP1L2, SCPEP1, DHCR7, RAPGEF2, RNF103, MAN2A2, C17orf75, CTSL, DDX42, PIGH, VAV3, ELOVL3, GPR107, P2RY1, FAT4, MYH1, IPO11, UBE3C, GSTM3, KMT2E, SLC39A14, CTCF, IL38, MASP1, SARAF, ENOSF1, INO80, NSUN7, HAPLN1, PERP, AFAP1L1, BRME1, RALGAPA2, ECI2, MYO7A, PLA2G4F, ITPR3, STARD6, CSGALNACT1, FBXL5, TGIF2-RAB5IF, FLT4, CTSO, FAN1, RGS6, SLC20A2, HGSNAT, SCO1, SH2D4A, SMAD2, HDAC8, AFF1, DLEC1, NIN, PAK5, MFAP1, FLVCR1, URB2, PRKAB2, MTPN, INPP5K, TMEM192, EPB41L1, WDR11, PRPF3, CA5A, KIF9, IREB2, ZDHHC15, GRM7, TNIP1, CERS3, ARMH3, MBOAT2, GNG2, TRIM68, UBR2, SAV1, POLR2M, DYDC2, ECPAS, NT5C1A, FAM13C, TTPA, EGLN1, C2CD3, PLEKHB2, EPS15, FUCA2, NBR1, TMEM245, FRMPD1, RDH11, ACSM5, ESM1, HERC4, GNG7, DNAJC18, ARFGAP2, IDE, HEATR1, PARD6B, CHD2, RGS9, KY, BCO2, PPP2R2A, GOT2, MCCC2, CASD1, CUL4A, SYNJ2BP, WEE1, USP3, CAMK2G, PFKFB4, PHLPP1, SLC67A2, RMDN3, VPS41, WDR48, TESMIN, SPHKAP, TMEM273, OSBPL1A, KIAA1671, ME1, TMCC1, KCNA2, CELSR1, FAM76A, UBE2G1, FAIM, OPALIN, TMEM150C, CXCL14, MTMR3, ITM2B, ARHGEF9, LURAP1L, MMS22L, ZNF699, PTPN1, TRANK1, FZD3, HPS5, TM4SF1, UNC13B, NFU1, TAL1, LARP1, FGFBP1, TEX2, ZNF750, LIPG, SLC41A3, NGRN, CFAP96, ENTPD5, SLC27A2, GRPR, ACOT12, SH2B3, APP, FADS1, NT5DC3, ADGRV1, CDR2, TP53BP1, HFM1, ZNF317, SOCS7, ACACA, PITPNA, PTAFR, EIF4EBP3, UGT1A6, ADAMTSL1, CRAT, TRIM37, DCLK2, CDK19, GCNT7, TSLIG2, SCRN1, DNAAF5, TM9SF2, SLC12A6, SPAST, RBL2, PCDH12, PAQR3, YY2, MED12L, ADGRA3, EML5, ZNF366, TTC39B, RAB33A, OPHN1, RMND5A, NCBP3, USP13, DENND2C, GFPT1, HSPA4, SYNE1, ZBTB4, COG3, SLC39A9, DIXDC1, SCP2, LRRC42, PLS3, HOMER2, ZNF853, TMEM60, RBM6, CEP68, TOM1L1, FAT1, BLM, NFIB, PLEKHH1, SCYL3, ATG13, PUM1, ADGRF1, PLEKHG4, WNK3, BCORL1, UGGT1, CAMKK1, RB1, USP32, SLC30A4, YTHDC2, LARS1, KANSL3, NF2, MSANTD4, DNAJC6, NUP133, GTF2A1L, KLHL42, IGSF11, TMEM120B, IQSEC2, MMAA, CRYBG1, SERPINB9, SLC7A4, IDO2, SOD1, EMB, PCMTD2, HOMER1, CSRNP3, RHOBTB3, GATA1, FAM8A1, UBE2Z, SEMA6D, NUDT13, ALDH6A1, API5, APH1B, PYGL, CEP85, PIK3R3, ALB, UBP1, DCLK3, NOSTRIN, FHIT, CLASP2, CNOT8, VWA5A, CYFIP2, CNOT11, DAZAP2, MTSS1, CLASP1, ZNF483, GALNT16, NEFL, CHST15, DSC2, EFCAB14, MSI1, RRAGB, UBE3B, JADE1, PRPF8, MORC1, VPS26A, TBC1D13, MB21D2, GNAL, LUZP2, USP42, MAPRE3, TXLNG, MAP2K4, DYNC2H1, AMPD3, CD34, GLS, MYOZ3, CCDC69, GOLGA7, INSIG1, PSMD1, SHOC2, NKD2, EFNB2, HMGXB4, RTN1, MDN1, PROX1, CDC23, SLC15A2, MAPK1, MIGA1, ATF7IP2, LEP, HSD17B6, MDGA2, SLC7A2, CDK13, FREM2, EXOC4, STRBP, GANC, STAB2, GARNL3, HAS3, EIF4ENIF1, LDAH, F11, SLC9A6, CORO6, GFM1, SPTLC3, KDM5A, ATP6V1A, SLC44A1, DYDC1, PDCD7, RNF38, PPP2R5B, HPGD, VWA8, ATP11A, SIX4, GPRASP2, IDH3A, LAMA1, MAPKBP1, CLTCL1, KICS2, NEDD4L, AGMO, AGTR1, IFT122, RTN4, MECOM, FAXDC2, EIF2AK3, ZNF169, ENO4, EIF4G2, IQSEC1, PLCG1, SMARCA1, RRM2B, VPS53, FRY, KAZALD1, RAB5A, PRKAR2A, SFXN5, NHS, RBM47, FAM13A, IVNS1ABP, KLHL27, SYTL2, LPIN1, KAT2B, TCP11L2, RCOR3, JAG1, ERCC8, MAT2B, RIC3, TDRD7, GRHL1, MGA, DOP1A, TMEM45A, RAB3GAP2, DNAH10, MIPEP, GALNT10, ACAD11, GFRA2, QTMAN, CAMKV, BBOF1, CHCHD7, ZKSCAN2, CRY1, SART3, POMK, CIPC, SLC29A4, NEK9, RAB7B, LCN8, HPS3, SLC2A12, ISCU, CIITA, ESRRG, NFATC3, STARD7, ZMPSTE24, KLK2, RCBTB1, SLC30A9, PLEKHG3, PDK3, ENPP2, RUNDC3B, KDR, AP1G1, SLC31A1, E2F6, MYOF, CHMP7, SYCE3, SETD6, DGKE, FDPS, SPA17, TLDC2, C1GALT1, GAS2, DDX3X, SV2A, SLCO1A2, LRCH3, ABCB7, PIP4P2, TARS3, TMT1A, STK17A, NCOA2, ADGRG7, RDH16, SH3GL2, ZKSCAN8, TTC21A, IST1, B4GALNT3, INPP5J, RRH, GAPVD1, OCRL, HSD11B2, CLINT1, PLXND1, SOS1, GPATCH8, ZKSCAN1, NPR3, RMC1, MGST1, NTRK3, SELENOI, PPTC7, ADSS2, FAM20B, SMARCA2, LANCL1, TCP11L1, KDM5B, AFF4, DIPK1A, F8, SLC13A1, EML6, TASOR2, SLC9D1, ERC2, MED23, UNC5B, NOLC1, ZMAT3, ABCD3, HACE1, POLR3GL, CTPS2, HACD3, FAM221B, TMEM63B, EFCAB8, CYP51A1, N4BP1, CYB561, GALC, ZNF180, PSAT1, DLAT, CXCL8, STK38L, AHCTF1, UBLCP1, DNAH3, ACER2, RPRD1A, SYT7, SIMC1, OAT, NUP205, SEC24B, AMOT, CX3CR1, GALT, CAPN6, ZBTB6, ALDH18A1, ITPRID2, TPGS2, PIWIL4, NT5C2, DDB2, KPNA1, GRIK4, CMTM6, ZC2HC1A, NCEH1, DNM1L, RAB12, SLC18B1, CHD8, C11orf91, SYNE2, AMACR, ANKRD40, SV2B, DNMT3B, AP3M2, POLR1B, OTOF, TAF7, DDX20, CNOT6L, SLC16A6, PHKA1, KIF3B, ORC2, ULK4, OLFM2, TOR1AIP1, IMPG2, NPHP3, CACNA1D, STARD4, PDXDC1, LETM2, ENPP5, NSF, SUCO, OSBP, FANCL, SBF2, CA14, PRTFDC1, PGRMC2, AGPAT4, TC2N, KIAA0319, SMAP1, COG2, HK1, CCDC160, KCNN1, ANKRD29, CCNY, ANO2, ACOT4, SEC23IP, DDX59, FAM241A, MAPK14, PRKAG1, SLC24A3, SIAE, PBRM1, P2RX6, POLR2B, ATP6V0D2, EDEM1, LRRC14B, DDX17, TMEM33, WDR7, EBAG9, CYP19A1, CDC14B, PRKG2, CDKN1A, TMEM163, GTF2I, CCNDBP1, ITPR1, IRAK2, NPAS4, MANSC4, TMEM62, MARF1, MCAM, EFHD1, PHAF1, HPRT1, AMMECR1L, PDE1C, ANKRD13A, ATP8A2, HSD17B7, RANBP3L, RELCH, NOL4L, NSD3, KLHL8, HTRA4, ADAM18, ANXA4, NES, MFAP3, RNF2, UBAP1L, PAIP2B, ST7L, TMEM97, SLC7A11, WNK2, CCBE1, ZNF558, PEX12, NAPG, SCD5, SLC46A3, EPG5, PTHLH, TBX19, CADM1, MORN4, PRKD1, FSD1L, ARHGAP21, CD274, PDE7B, ZNF365, GCKR, HMGCR, ABHD2, SMYD4, FADS2, INTU, HSD17B4, UGP2, NLK, THSD1, CIP2A, CMTM4, ZBTB8A, SKP1, DDI2, TACO1, PTBP2, GUCA1C, GABRB1, SH3BP2, FDFT1, ELMO2, MBNL2, NR6A1, ARHGAP35, SLC38A3, ATP6V0A1, LYG1, BCL2L13, GOT1, FKBP5, NOC3L, ASB8, TBCCD1, PABIR2, ZNF641, ANO4, ARFGEF1, MRPS35, KSR1, FER1L6, FBXO3, PRKCE, CDH5, PLCE1, LYRM1, PEX11A, EHHADH, WDR47, SH3RF2, FBXW11, CNST, AP1S3, ESYT2, ETNK2, SYT11, RSPRY1, TIGD2, ANKRD17, ADIPOR2, EFR3B, SFT2D2, STK39, SEPSECS, PSD2, AHCYL1, NR5A2, ENC1, TUBGCP3, ARFGAP3, SNAPC5, LCLAT1, RTN3, MGARP, RINT1, RNASE13, ATP2A2, BBS2, AP3M1, TMEM63C, MAT2A, UNC79, ALS2CL, TOPAZ1, KIAA0930, ZNF630, STXBP1, SSR3, PRR14L, NIF3L1, GADL1, PARG, ALG8, IARS2, ZDHHC14, PIPOX, PKHD1L1, DENND5A, DOC2B, FAM234B, RHCG, APCDD1L, BMP7, C1orf52, EXTL3, YTHDF3, MTX1, PDE2A, PLA1A, AQP3, ABHD5, GPD1L, HEATR6, SPG11, MYCBPAP, BTRC, TM9SF4, NUFIP1, FAABTP, LRIG3, RBBP4, NDRG4, POGLUT1, MVB12B, COBLL1, RAB6B, ANTXR1, KLHL3, SUFU, CERS6, HDAC11, SLC25A25, ARF1, OTUD7B, BARX2, MRRF, XPR1, PLXNB3, PTPRU, UBAC2, CFAP119, PIP4K2C, PATJ, GSK3B, RALGPS1, TLCD5, SLC4A8, PPIL4, EYA3, BMAL2, SETD2, VWA3A, UBXN4, CDADC1, SCAF8, VPS52, TBX2, MAGEE2, GPAM, FHL5, ASH1L, VPS8, ABAT, PNMA1, APBA1, SACM1L, STOX2, PPP3CB, RTKN2, MTR, SMAD9, SGMS2, TERF2IP, NUP98, PLCB4, SYNM, STXBP6, RASIP1, ENTPD7, PEPD, DYNC1LI2, AMIGO1, TLR3, DENND6A, LRRK2, MIEF1, UVRAG, KDM4C, ANO10, INTS10, MATCAP2, TDRP, GPR176, PALS1, RHBDD1, MAPRE1, AGBL3, OTUD3, CNGB1, INPP5B, GPC4, NHSL1, RAB27B, ACLY, EPM2AIP1, ARFGEF2, POLN, ANO3, LIMK2, CPT1A, DCAF12, EXOC8, SC5D, ZNF10, CADPS, PIP5K1A, SERINC3, PCDHB2, ELAC1, CAPN11, KIF1B, PIAS1, MACO1, DUSP4, DISC1, TTC19, HSF2, KATNAL2, SOBP, CIB4, ZMYND8, DNAH6, BTNL9, MTMR2, WDR35, CHD6, BMPR1B, ENTPD4, SLC22A4, FBXL2, PCDHB4, HTATSF1, GEMIN5, FRYL, UBQLN1, PGRMC1, LCN15, G3BP2, PPP1R36, PCDHGB1, PTPRB, ARB2A, GARRE1, NCOA4, SLC35D1, SYT13, RNGTT, TLE4, UHMK1, WDCP, CPT2, GK5, DENND5B, ABCB10, NQO1, ZNF550, ABTB3, SHCBP1L, HSPA4L, FHAD1, SYVN1, NSL1, PIK3CB, SRP72, RUBCNL, DOCK1, ELOVL5, PCDH19, UBE4A, CATSPERD, LGALSL, ARIH2, CLMN, ZCCHC2, ARMH1, VWA7, MNAT1, PREPL, SYNPO, BTBD7, MED21, SLC25A4, ZDHHC9, ACE2, ARG2, LEMD3, BLNK, LVRN, CRADD, XPOT, LRRC8C, ARL6IP1, EHF, TFCP2, TPCN1, ZNF35, LONRF3, AP1S2, MSS51, EFL1, ATP2C1, APMAP, HSD17B13, CNOT4, BIRC6, PEX7, AEBP2, ADGRG1, LNX2, ATAD1, ARHGAP18, CEP104, TMEM184A, ASB15, RELN, RTCA, WNK1, PLEKHG5, CANX, RAB5B, CHKA, DDX5, SORT1, ANK3, GPX3, PTPRE, DRC10, EXD1, MYH10, FBXW2, PXDNL, HYCC2, PDE4DIP, GPHN, HERC3, MFSD1, UQCC1, FAM237B, CKAP5, MROH8, MT-ATP6, FNDC4, TMEM132B, FMO4, AAGAB, CHST3, SSH1, TMEM260, PEBP4, SEC61A2, MAML3, IPO9, TXNRD1, CATSPER3, ZBTB38, IQGAP2, SORBS1, MLLT11, N4BP3, CD9, ARHGEF28, CCKAR, PTGFR, SMAD1, DHTKD1, DNAJC27, FZD6, APBB2, EEF2K, ARHGEF12, REPS2, NUP155, TRAPPC8, KIAA0232, KMO, PSD3, ZNF185, MACF1, USP24, ATP8A1, FLT1, INPP1, DNAH5, THBS3, NSDHL, SNX10, OGFOD1, HMGN4, FGF11, MPDZ, EFNA1, AFP, NDUFS1, SCMH1, DDHD1, CDS2, TNN, SLC38A6, PLGRKT, LCN2, MYOM3, SPATS2, RABL3, KIAA1328, IFT56, LEPROTL1, KIF13B, DDX18, PJA2, PDCL, ANKRD46, PAQR5, KCNE3, NSD1, XRN2, DARS2, TNFRSF19, DZANK1, UBE2H, PAK2, AZIN1, TM7SF2, ANAPC5, HBEGF, CYP2C18, ZNF792, ALOX12, TCAIM, POLR3B, PPM1B, FAT2, XPO7, TTC34, FBXO7, GPALPP1, TBCK, GMCL1, BCAR3, SPIN1, BMS1, HERC2, SLC25A20, LIFR, ACOX3, PCCB, NCALD, SESN2, SYNRG, STK4, ITGA8, CYP2U1, LIMCH1, ZNF613, CLTC, PPCDC, DYSF, PEX26, VAPB, ZNF331, SRD5A1, SLCO3A1, BTG3, UPRT, ARHGAP6, PLK2, LAMA3, MCF2L, BACH1, SLC25A12, VIPR1, ATF6, KLK1, ITCH, SLC22A15, SERPINB1, DHX40, ELP1, KLHL2, TGFBRAP1, ATL1, ZNF821, POLR1A, ARHGEF16, NPR1, PRKCA, MCCC1, USP27X, KANSL2, ATP9A, TSPYL2, DST, GABBR1, PIGN, SQLE, NPC1, ULK2, ALG14, ZYG11B, SUOX, UVSSA, SLC8A3, CNOT1, IGF2BP2, CPS1, NOL9, ANKLE2, LMBR1, GABRA3, CAPS, KPNA6, FERMT1, ELOVL4, AGBL2, CPD, NIBAN1, ANXA5, PTK2, SPTLC1, PDCD6IP, TTC8, PIAS2, PPM1H, NEK4, SSTR1, SUSD1, FMO3, CREM, SLC12A5, ADH4, IFT172, SNX31, PEX2, NCOA7, FLI1, TBC1D4, SHCBP1, OLFML2A, GRK4, PACSIN2, BBS9, PHLPP2, TLR2, ZNF536, XPNPEP3, WDR82, SETD7, LRRC57, PROSER2, SLC12A2, GABRA4, HECTD4, RBKS, SPEF2, GPRASP3, CA4, SESN1, CACNA1H, GTF3C1, SERPIND1, PLEKHA1, BBS10, SMPX, NRDC, SERINC1, EZH2, RBM22, DMXL2, DNAJC16, TIAM2, HMBOX1, FMO2, ERCC6, CDH13, ANKS1A, ERO1B, CXCR4, IHO1, PGBD1, CROT, HSD17B12, NRP1, DAPK2, MXI1, RAB9B, PFKFB2, RPS6KA3, FTO, LDLR, DUSP3, DCAF1, SLC16A9, KBTBD12, TXNDC11, ACTR8, PPIP5K1, LDAF1, ZC3H7A, MIMS2, HEATR5B, HEY1, VIPR2, DMXL1, LRRC9, SCD, SMNDC1, PLPPR1, CPEB3, MED1, MCF2, KLHL12, ST6GAL2, SNRK, HEXB, TCF7, COLEC10, CCDC6, CPED1, ASB7, NIPSNAP1, RRN3, USP31, BLTP1, MAPK1IP1L, KCNMA1, ZNF229, BRAP, PCNX2, ELK3, NEBL, NCOA3, TMEM135, KIAA1210, ACADL, XPO5, GNL3L, CERS5, NBEA, BLTP2, KCNA3, COL22A1, NXPE3, MXD1, SORL1, RABGAP1, NR3C1, CACNA1E, ATL2, FAF2, CNGA1, CUL1, PRPSAP1, LCOR, ACAT2, ZSCAN12, CIDEC, MTHFD1L, IL37, LRRC1, EPB41L5, NR3C2, CPNE8, TRAPPC11, RGN, C6orf62, SHROOM3, TNFRSF18, PHF8, TM4SF4, AKAP8, DLC1, GOLGA1, TIPARP, KIFBP, RTF1, ARHGEF6, ASCC1, PAX8, PLD5, NPTX2, ALG6, NECAP1, CUBN, MEX3B, RIT1, REV1, STAU2, DCUN1D4, PHKG1, DRP2, FAM81A, PARN, PLBD1, KCNH2, CLCN5, INSR, UEVLD, ALDH3A2, MTHFD1, LRBA, ATG2B, FNBP1L, ARFIP1, PRKCB, AKAP13, R3HCC1L, RAB2B, E2F5, ETS1, NUCB2, GBF1, ARK2N, NIPAL3, DNAAF9, LRRC36, RFC1, TRIM33, AFTPH, VSTM4, EMCN, ZSWIM5, POU6F1, ZNF449, CDKL2, BICDL1, BCAS1, ITGA1, SUPT16H, SNX25, GPAT4, KLHL7, CAB39L, EHD4, FADS6, DSG2, GPR85, CAST, SLC6A1, CCDC136, HEBP2, HSPA12A, SGCG, SSH2, ZNF571, NDFIP1, PLEKHA5, CLCN2, GHITM, TMEM63A, PSEN1, ADNP, ENOX1, ATP2B3, PDE8A, LRIG2, ISCA2, DYNC1I1, PIP4K2B, DCTN4, SMG7, HERC1

Column: Table_1.xlsx-Downregulated-Unnamed_1
Genes (1530): P2RX4, IL2RA, EBPL, COMP, SLAMF7, SALL1, AURKB, UQCC6, CHRD, PSMB2, TLE3, COL11A1, TRAPPC14, DPH5, DGKD, CLEC2D, BIN2, RTF2, CRHBP, COL6A5, PPIB, RIMBP2, CERS4, ZNHIT2, PLCB3, PLIN3, RPS6, PTPRD, HADH, ADCY5, BIRC5, OPLAH, FBL, PROKR2, PDE6B, SSC5D, RACK1, TUBB3, PLEK, MYDGF, SLC22A6, TYRO3, RAD51, TSC22D1, AKR1B1, SLC49A3, REEP5, PDGFRA, IL10, LOX, SERPINA7, FUT7, GALNT6, ATRAID, TTC39C, CD53, PRDX2, TBC1D16, HDHD5, RPL26, MCM10, C1orf159, TFEB, RASSF4, NECAB3, MXRA8, ELOVL2, CCHCR1, FGD3, NCAPG, RPL12, ALDH3B1, SUCLG1, GLS2, CASP4, CD48, NDUFB9, LY86, ZSWIM4, RPS9, NPM3, POSTN, POLR1G, FAM20A, GPR183, KPNA7, UNC45B, OLFML1, CCR7, UCK2, ADD2, VCAN, POLR2E, TTYH2, MCFD2, SPNS3, MUTYH, FPGS, RRM2, HRAS, PLB1, TMEM11, PIK3IP1, DNASE1L1, HAPLN3, C10orf71, THEMIS2, RABAC1, DIO3, HMGB3, CKAP4, RPS15A, TUB, OSMR, FAM50A, PFKP, ANKRD1, BHMT, GMNC, TMSB10, PHF19, ENSA, JDP2, TRIM21, HEBP1, PTGER4, ACTN1, ARHGAP30, XRCC1, GREM1, NOPCHAP1, NCAPH2, MPV17, CD37, GTSE1, CD55, COL3A1, PTGS2, ABO, NCAM2, CLCA4, TRIM54, MSR1, IL4I1, CADM4, RHOBTB1, FCRL2, LMAN2, STEAP4, EIF3G, HSBP1, MNDA, NUDT3, TOR3A, ADORA2B, SMPDL3A, MRM3, ADAMDEC1, PACSIN1, NDUFS2, ERGIC3, ENO2, ITIH4, SORCS1, MESD, AIF1, PLAU, TNFRSF1A, E2F8, KIFC3, CDA, ZNF691, MOXD1, S100A4, S100A6, SLC35D2, NECAP2, TSPYL1, SHFL, USH2A, FAM110B, SCNN1A, DNPEP, ZCCHC3, FHOD3, PFDN2, ADAM19, ACSS1, TCF19, NME1, IGFBP3, TSHZ2, SMIM1, CPNE7, GLT1D1, KCNIP1, EBF4, STK17B, COL1A2, GPANK1, TIMP1, PSMA7, RRBP1, MYD88, A1BG, BMERB1, EMC6, ACTG2, NAALADL2, NDUFB6, DKK3, NODAL, FMNL1, VGLL3, HCN2, MMP23B, TFPI2, BTK, RPS5, SNRPD2, AGTR2, KCTD13, MRPL43, FNDC5, ST6GALNAC4, LAMB2, HTR1D, C1QTNF6, IL6, CDC45, FBLIM1, GGH, PLAC8, NDUFB4, GLIS2, CSPG5, LYZ, RACGAP1, ADCY2, TPM2, P3H4, HNRNPA1, MAP3K8, TMED9, CHID1, BRD9, GPR65, RPS8, CREB3L3, TTC7A, STX1A, CDCA2, PHLDA1, RASSF5, LPXN, PDPN, TYW2, LAMTOR4, RPS10, LRRC75B, P4HA2, ZAR1L, COX4I1, LRMDA, RNF166, SF3B6, PCOLCE, SLC37A2, LUM, CACNG5, NRCAM, CDK14, ATP6V0A4, NAA35, EMC8, AP2S1, PSMB6, CARD19, POGLUT2, HRH2, UGDH, SHISA2, TWF2, LAPTM5, DRD3, C8orf33, TK1, RYR1, KCTD12, RPS4X, ORC6, IL3RA, CDK2, UQCRQ, TROAP, GMFG, CHGA, UQCC2, MRAP2, SH3BP4, ARMC2, RASA3, CUEDC1, ERH, RPN1, EVL, IAH1, JAM3, TNFAIP3, MORF4L2, RNF144A, SERPINH1, PIGO, MYBPC2, OCA2, ADAMTS14, PDIA4, FAM180A, DNPH1, QSOX1, AXL, PTPRN2, CDH11, WRAP53, ANPEP, TMEM74B, CYP2J2, CH25H, UST, RPL11, UQCRC1, PPIC, KLHL29, DXO, FUT8, MBOAT1, PRMT2, SLC10A3, ENDOV, SEMA3F, SSBP4, GLIS1, ANGPTL2, CD276, IFITM10, FGD2, GTF2A2, CTNNBIP1, GAR1, SYT1, FHL2, ADAMTS16, TTLL2, NICOL1, PIEZO1, PUS1, LSM7, RFC3, PRDX4, CARS1, TRABD2B, OVCA2, RDH10, FBP1, SLC25A6, RPL7A, PRR5, PSTPIP1, POR, DUOX2, PLEKHO1, GLB1, SPN, CLBA1, PAPSS2, PODN, BACE2, GADD45A, TMEM98, BUB1, DUSP26, OSR2, TAGAP, TNFRSF1B, GAA, UXT, SYDE1, TBC1D2, MIOX, HMG20B, SDF2L1, CENPU, HMGA1, TESC, PDIA5, DENND2D, KCNC4, ACTA2, PLEKHA4, NKD1, HMOX2, GLA, LPCAT2, LRFN4, C1orf21, HMOX1, ELN, ACVR1B, RFC5, TNFSF12, HDAC10, TTLL12, CRYL1, CCL13, RPS3, NFKBIB, SSR4, CTSS, RGS16, THBS2, TRIM63, CENPP, NUDT5, DPP10, MMP1, TNFRSF12A, CHTF18, SLA, FGG, TMED3, MFAP2, ABCB4, ADAMTS17, VOPP1, EIF4B, LAG3, SUMF1, NAXD, BCAT1, ALOX5AP, CKB, TAX1BP3, ADPGK, FBLN1, LGALS1, RPL31, FGF7, CSF1, STK31, BARD1, JOSD2, CD38, TMEM107, B3GNT6, STC1, GGCX, KCNE4, RPS6KA4, GLI2, NUMBL, MFGE8, ATP2C2, RAB20, CCL5, TIMM44, C5AR1, ZPLD1, SCN5A, SPP2, XG, ORAI1, ENTPD3, LHFPL6, TXNDC12, ARHGEF19, NLE1, MRPS18B, ZP3, ICAM4, OLFML2B, ERCC6L, NUF2, ARPC1B, NECTIN1, IL7R, GAP43, FKBP10, PLCB2, RHOD, PTRH1, PKIB, EIF3I, BATF, HSD17B1, FCER1A, ECT2, FKBP2, ABRACL, ABTB1, IMPDH2, IGF2BP3, RPF2, PIMREG, MVB12A, CAV1, RPS19BP1, MMP19, KCNK6, RIPOR3, KCNMB1, FOXK1, NOD1, TPM4, RPL10A, MAD1L1, LGALS3, RPL8, BRMS1, SHMT2, SAA1, TMEM38A, ABTB2, FAR1, SEC11C, DEPDC1, FADS3, C1QTNF2, IRF8, VIL1, UBOX5, MAPK13, MMP12, FOXRED2, THSD4, FCGRT, H2AZ2, CHCHD5, DLGAP5, IL18BP, SACK1D, ANGPT4, PARVG, ECSIT, VEGFD, KTI12, GADD45GIP1, RPS16, KLRG1, ADA, MTFR2, EPYC, MRPS6, CTSZ, MT3, TMEM37, PSMB3, CAPG, CNDP2, SMARCD3, CKS2, TM2D3, TMEM183A, SASH3, POLR3D, SLC31A2, COL16A1, SVIP, KLF5, ALAS2, DTX4, DENND1C, RPAIN, GRN, SZRD1, MAEA, SPC24, FOSL2, ATG101, ORC1, SNAI1, LMCD1, RASGEF1B, CCL4, MRPL15, CD22, SDF4, CDCA3, UBE2C, EIF4A1, SUPT3H, IL2RG, CHRDL2, PPP1R35, BIRC3, PGAM5, PEG10, TPI1, PLEKHA7, UBL5, EIPR1, ITGB2, LIG1, GALNTL6, FLOT1, NCKAP1L, SLC13A3, RGS1, SLC45A1, CCNF, FABP2, CTSK, ADAMTSL2, KIF22, PTGDS, SLC23A2, NLRP1, FKBP11, IL5RA, KIAA1614, PDLIM1, HPD, UNC5CL, SPSB1, NAGPA, MDGA1, EVA1A, EMC10, RPS27A, RING1, CDH2, ADGRB2, PHLDB3, CRTAP, DDOST, ARRB2, COPZ2, MYO7B, RPL18, FAAP24, RPS17, PPFIA4, FEZ1, PFKFB3, HSCB, LXN, GAREM2, IL1RN, ZNHIT1, VMO1, NAB2, TMEM120A, LRRC59, CDH16, RRAD, PITRM1, SUSD2, FKBP7, BMF, HAO2, MYL2, RPSA, TGFBI, TMTC2, MVP, RFTN1, P4HB, PPIE, TRIP10, S100P, FAS, SFRP4, CYC1, CCL22, PTPN6, PLSCR3, ZFYVE28, EDEM2, SLC46A2, COL9A2, FBXO6, MID1, IRS2, CD63, CDH6, GPRC5A, SNRPG, MTA1, AP5Z1, NR0B2, SLC16A10, YIF1B, RPL7, SLC13A4, IL34, FAM162A, NLRP14, NCF1, ALDH1A2, SHISAL1, MMP14, EIF3D, NRG1, ACKR5, COL1A1, MXD4, TASL, CCL3, NR1H3, CAMK1, ARHGAP4, WDR13, LRRTM4, LOXL1, RPL22L1, CDC7, SERTAD1, RPL3, PLAGL1, DDX39A, ELAPOR2, MILR1, PROS1, SGCD, IGFBP2, MBP, FBLN2, KIFC1, TMEM132E, TRPM6, CDC20, MEDAG, CPT1C, SELPLG, ZNF593, NAPSA, TM4SF20, TRIM45, GPX7, ELOVL1, TREM1, FEN1, PLOD1, IL15RA, CLDN11, SOCS3, GPM6B, FKBP1B, KIF18B, RGS18, SMPD1, UHRF1, CDC25B, IRF2BPL, PGGHG, MIS18A, PXDC1, LIMD2, SYNDIG1, ZSWIM9, PLD2, COL12A1, NLRP3, APOH, POLR2I, IL17RA, METTL1, CD164L2, RHOG, GON7, SLC40A1, SEC61B, PTPN2, APRT, PSMB4, NCAPG2, TEAD3, HAAO, CORO1A, DES, ERGIC1, FBLN5, C1R, LIPH, MRPS15, WASHC1, KLF4, BPI, CCDC172, TIAM1, ZWINT, UBE2T, ADAM33, PPARGC1A, SERPINB8, EIF4EBP1, WDR54, TMEM176B, ZCCHC24, GALK1, DGKQ, TMEM196, ASPHD2, GFRA3, RCE1, SLC25A28, APOBEC3H, LRRN4CL, SPMIP11, PDGFRL, TRPV2, MUS81, COLGALT1, FCHO1, TMX4, SLC25A5, PLK1, GRAMD1B, CD69, POP4, TPST1, BCL7C, IGFBP7, PLAUR, TMEM161A, MRPS26, COL8A2, GPNMB, TMEM100, NPHP4, AREG, STK25, RGS4, SHMT1, PABPC4, TNNI3, ABHD8, SWSAP1, GNG11, XKR8, GPAT3, PPM1J, TACC3, NUDT1, CNRIP1, LIMS2, LSP1, MMP2, GDF3, SMOC2, HMGN2, PLA2G7, FBXO46, OSR1, RPS24, KLF15, STMN1, ALG3, CDH19, KCNQ5, NUPR1, BCL3, PTPRR, ANK1, HSD11B1L, GADD45G, EME1, PRR16, FAU, RASL11B, PIM3, TF, CENPA, EXOSC4, ERCC1, CPXM1, KIF26B, AIFM2, CSTB, ZNF771, SLC11A1, EGFR, PGPEP1, FAM167B, SEC61G, TBCC, PGS1, CARD10, LGMN, CDK4, MATN2, FAM110D, KCNK17, MED11, KIRREL1, DAPP1, CDT1, DNASE2, RENBP, SLC7A7, MPEG1, RARA, CAVIN3, RCN3, DPM2, SIL1, CCNE2, DAPK3, MICAL1, EEF2, IFI6, CDCA7L, UCP1, SYK, CNTNAP5, ITGB5, SPATA24, LGI2, NINJ2, SPP1, NFE2L3, MRPL22, KCNQ2, GNG12, MEIS3, LRRC17, TAGLN2, TRAF1, VSTM2A, PAPPA, GINS2, CMC1, EFNB3, ADAM12, CRACD, ANKRD9, GMIP, FTL, H2AZ1, UQCC5, HK2, SNRPD1, GLRX5, CAPZB, LRPAP1, RBP4, OSGIN1, NAGK, XKRX, ARL4C, WDR90, SH3BP1, RPS14, EPHB3, TENT5A, KLF9, TIMM10, ADRA2A, CINP, IRF3, SERPINB6, HASPIN, RPS6KA1, ARHGAP45, KXD1, BASP1, PHYHIPL, MEA1, CSF2RB, RCC1L, GRK6, ATP5IF1, SERPINB10, GALNT2, DPT, LAMTOR1, TUBB6, ANLN, MYBL2, C6orf52, AK1, BMP4, ATOX1, BCL2L12, UCP2, GFPT2, POC1A, LRRC25, HR, SSH3, SNTA1, FBXO27, CYP21A2, SH3TC1, STING1, RPL27, PTPRN, ITGA7, RPS15, WAS, KLF6, PID1, RAB31, FSTL3, ZNF428, UBE2QL1, HJURP, SLC43A1, XDH, COX6A2, MRPL10, CREG1, CELA1, CD86, TMEM108, LPAR1, FCER1G, NOP10, RANBP1, TCN2, NEK2, STXBP2, PPP1R12C, PVALB, KIF14, C1QA, CCR2, ETHE1, DCPS, PHB1, IRF4, FXYD5, C19orf38, GCLC, EEF1D, LPCAT1, GSDMD, CCND3, AOAH, EZR, TSPAN5, TMEFF2, P3H1, CRLF2, ESS2, SF3B5, DIABLO, ADAM8, RPL28, LAPTM4B, MICOS13, MPG, ITGAX, CD82, NSD2, PSMB7, PFN1, LSM6, NXPH3, LARP6, TMEM234, ID3, MOB3A, ZDHHC24, ASTN2, MITF, SLC25A19, ACVRL1, HSD3B7, MED31, UBXN1, HAGHL, ZNF653, RBFA, RPL32, NWD1, CDCA4, CUZD1, P4HA3, L1CAM, ATP10A, EMILIN1, PIK3CD, ICAM1, MCM7, PCK2, C6, SLC2A3, MRGPRF, RAB3D, CLIP3, CD68, ARHGEF40, GAL3ST4, FIGNL1, CCNA2, GLI1, RNLS, SLC1A5, NFKBIZ, PANX2, PSMB8, ESPL1, SRM, GLIPR1, TFPT, SLC8B1, SNX8, CBX8, TMEM266, TNFAIP6, SAP18, CALB2, CLIC3, FHL3, CLDND1, ARRDC4, HMCN2, TUBB2A, ERP29, MED10, MATN3, SERPINE2, COQ8A, MCM2, COL5A1, RPS21, GSN, PROCR, CACNB3, LOXL2, RPS11, TRIM62, RAC2, THBD, CALHM2, MSC, CUX2, RUVBL2, C5AR2, PTX3, TNFRSF14, RPS27, SPI1, P4HA1, UGT8, RAB3IL1, PCGF3, S100A13, TRIP13, CHRNE, ADAMTS5, COL6A1, PTGFRN, TSPAN15, PTPRO, CDKN3, MFAP4, PRC1, CHST2, ROBO3, FCRLA, PIK3R5, CNTN4, CRIP2, GPR108, CCM2, ADAMTSL4, CARD11, TRIR, GRPEL1, CDKN2C, ALOX15, NECTIN2, PTGES, FLRT2, ITGAE, THOP1, FZD1, A2M, CLTA, SCNN1B, NYAP1, SERF2, RGS10, CEMIP, MPP1, CCL8, RPS18, CA2, POLR2F, SLC38A5, ALOXE3, ANGPTL4, RIT2, NEIL1, ENPP7, TUBA1B, VAV1, YBX3, PROM1, SLC2A8, DHRS3, FOSL1, YPEL3, CCL24, IGFBP4, FOXH1, PLPP7, ANKRD37, IFT43, AGFG1, MT2A, COA1, SPECC1, FNDC1, LIF, DCN, MANF, SUPT4H1, ATP5F1D, EPB41L2, CCR3, SSR2, CLIC2, HSD17B3, EPHB2, DOK2, ILK, CADM2, GNA15, TMED10, TNNC1, CHST10, ADM5, ANKRD22, LPCAT3, MIEN1, MRPL38, HDAC3, CCL2, HENMT1, CDCA8, BLK, VCAM1, DALRD3, MMP11, DUOXA1, MYO1F, BTLA, CCL26, MAL, GADD45B, COL24A1, TNFSF9, NOD2, MXRA5, ARHGEF39, GPR161, IL13RA1, GARIN1A, RASGRP1, PLA2G5, IRAG2, SORCS2, ARHGAP22, HPX, C3, NDUFB11, BUB1B, PBX1, APOC1, S1PR3, PSMB9, DPP4, DOCK8, C7orf57, CCKBR, KIF15, COL11A2, CRABP2, ATP5MC1, MIER2, MAN1C1, POLR1H, SLC45A3, SPC25, SFRP5, RPL35, CYP2S1, PDE6G, IQGAP3, CTSB, RNASE6, TXNDC5, EPHA2, KCNN4, UBE2L6, INHA, BTD, NT5E, METRNL, RCN1, B3GNT3, XPNPEP2, TMEM59L, TRMT1, DNLZ, PHEX, SKP2, C1S, HSD17B14, RPL9, ECHS1, TCF21, CD44, RPL15, TAGLN, TGFB3, TXN, IFI30, SDC4, RPL14, THY1, BNIP3, CPE, RGS19, TMEM178A, FBXL12, FOXR1, CLMB, SYTL3, TYROBP, DPYSL3, FOXRED1, GLIPR2, ADGRG5, TIMM50, PRIMA1, ETFB, CSF2RA, CEP55, MMP28, CENPW, EEPD1, C11orf24, DMKN, PLA2G15, GABRB2, TBXAS1, TSPAN4, CRYBA4, TIMM8B, NAA10, NT5C, TADA2B, TSKS, HNRNPA0, KCP, C22orf39, IKZF1, FERMT3, CCR5, MRPS2, IL18R1, RPL23, BGN, UQCC3, RPS12, SLC1A1, CA13, MAEL, DIAPH3, RPS7, RPL35A, SERPINA3, SLC19A1, TREM2, RRP9, CNMD, IL1B, BANF1, CBR3, MEST, CFP, TPM1, SPINK5, TIPE2, TEAD4, MRPL55, VCF1, ALKBH4, ECEL1, ARMC6, CDK1, CENPV, NCF4, TMCC2, PAM16, FAM78A, IL27RA, SRSF2, GALNS, PADI6, DOK6, RPS23, PLVAP, CCN4, CTSH, RPL13A, TENM3, NDOR1, CEP15, ERICH6, PNLDC1, NLRP8, LRATD1, COL2A1, CMTM3, ADAMTS15, TNC, PHF5A, CPNE2, UBL4A, SYNGR1, ARHGAP1, CGREF1, LPAR3, FST, PDLIM3, UBL7, COX5A, RUNX1, DEPDC1B, KCNK13, FAP, ITGA5, SYNE3, RNH1, NPAS2, FZD2, PENK, CPNE1, PMP22, NDUFS6, LCP1, IL6R, EBNA1BP2, ZBP1, KIF21B, GLT8D2, OLFM1, GRINA, GMPPA, NGEF, ADCK5, TNNT2, GIMAP4, SDC3, EFEMP2, ACKR1, CDCA5, CLEC11A, PTK7, AKT1, FGF10, SLIT3, SLAMF9, C1QTNF5, TUFM, ROR2, ELK1, EMID1, LRP2, THBS1, CLDN1, ZFP36L1, PKNOX2, SBNO2, DHRS9, PLOD3, CLEC7A, DNASE1L3, MDFI, RANGRF, SPCS3, ACP5, TTC5, EVC2, IL10RA, PTH1R, CP, RAD51AP1, CD5L, MELK, KIF20A, TMEM86A, PTGIS, NAGA, POLR3K, SIDT2, HSPBP1, PYCR1, ELAVL2, RRAS, PKN3, IGSF8, PIN1, PKDCC, ITGAL, CD1E, EXOSC2, NPM1, TOX, QPCT, B4GALNT4, PTGIR, IRF5, CEP131, GDF9, HCLS1, RCC2, SCARA5, DTNBP1, UBA52, BCCIP, SLC17A9, CLSTN3, MCM5, CYTH4, GPC3

Column: fendo-10-00715.nxml--Gene
Caption: significant results were prepared for the main document and are shown in Tables 3, **4**  Relative gene expression of target candidate genes affected by treatment at each analyzed time-pointA. Day 5 treated over controlTGFβ1FASLGFGF2THBS1SULT1E1B. Day 20 treated over controlTBXAS1PTGDSTGFβR1ICAM1NODALFASNFκB1NFκBlaPPARγNR4A1C. Day 30 treated over controlIDO1
Genes (16): NODAL, TBXAS1, FASLG, THBS1, SULT1E1, EIF4H, HSD17B7, PTGDS, FAS, IDO1, NR4A1, FGF2, EGLN1, FGF1, ICAM1, PTK2

Column: fendo-10-00715.nxml--Target
Genes (9): FGF2, FASLG, HSD17B7, TBXAS1, THBS1, ICAM1, PTGDS, FAS, FGF1

Column: fendo-10-00715.nxml--Target_gene
Genes (11): TBXAS1, ICAM1, THBS1, IDO1, NR4A1, PTGDS, FAS, SULT1E1, FASLG, NODAL, FGF2

Column: Table_5.xlsx-Effects_of_Time-Supplemental_File_8_Effects_of_time_on_expression_of_candidate_genes; Table_5.xlsx-Effects_of_Treatment-Supplemental_Table_5_Effects_of_treatment_on_expression_of_candidate_genes
Caption: different available groups. All results for time-dependent and treatment effects are cumulatively presented in **Supplemental Table 5**  Relative gene expression and statistical analysis of all target candidate genes investigated with regard to time-dependent and treatment-induced effects. Relative gene expression (RGE) is presented for each group as the geometric mean and geometric standard deviation. For time-dependent effects, non-parametric ANOVA (Kruskal-Wallis) analysis was used, followed by Dunn's test. For the assessment of effects of treatment, Student's t-test was applied at each time-point analyzed. P < 0.05 was considered significant  Click here for additional data file
Genes (14): NR4A1, PPARG, NODAL, PTGDS, TBXAS1, FGF2, EGLN1, THBS1, HSD17B7, ICAM1, SULT1E1, FASLG, IDO1, FGF1

Column: Table_5.xlsx-Effects_of_Time-Unnamed_8
Genes (9): THBS1, PPARG, FASLG, TBXAS1, FGF1, FGF2, PTGDS, ICAM1, HSD17B7
